Source: Rummagene, which extracts columns of genes from supplementary tables. Genes are given as human symbols even where the study used another organism, and not in the table's order.

Genes (711): FOXI1, HIC2, MLX, NKX1-1, SP100, HSF4, BHLHE40, MNT, KLF11, BATF3, DMRTA2, ZBTB7B, FOXA3, NANOG, TFAP2B, TWIST1, ELF3, FOXP1, SOX13, ZIC2, EP300, FOXF2, MZF1, USF2, PPARA, TOPORS, TEAD1, PPARD, FOXP4, TCF7L1, AR, GRHL2, RAX2, ZFX, EMX1, HOXD12, TEAD3, PBX1, EHF, MYBL1, ELK4, NR2C1, HOXB3, GFI1B, STAT3, DMRT2, MGA, MYC, ZKSCAN3, PGR, CREB3L1, KLF13, MLXIP, ARID3B, BHLHE41, ZNF281, STAT5B, NKX2-8, MLXIPL, FOXJ1, ASCL2, ONECUT1, GLIS3, HERPUD1, RUNX3, SOX1, SOX10, POU3F1, FOXK1, PTEN, YY2, PRRX2, MXI1, KLF5, NFATC4, NFIA, ELF2, NR3C2, LHX1, DDIT3, VDR, SPZ1, GTF2I, ETV6, THAP1, HOXA3, BHLHA15, HNF1A, CTCF, MEF2A, HNF4A, STAT4, SIX6, SOX4, TP63, TP53, VAX2, FOXN1, BBX, BARX1, NFIX, LMX1B, RARA, ZBTB7C, USF1, MYOG, RARB, SMAD2, PITX2, BARHL2, NEUROG2, BMAL2, PBX2, NKX6-3, NFE2L3, SRF, HIC1, PAX9, MAFG, NR4A1, ZEB1, FOXL2, FLI1, FOSB, SREBF2, CDX2, ZIC1, PITX3, LHX5, SCRT1, DBX2, EVX2, NR2F6, CREB3L3, ITGB2, BACH2, ETV5, FOXO4, NR1H4, KLF2, MYB, TCF12, HINFP, CCNT2, HOXD9, RHOXF1, RFX2, PAX6, HLTF, VSX1, TBXT, POU3F2, SOX30, MESP1, RUNX2, STAT5A, SIN3A, CEBPA, PKNOX2, HOXC11, HLX, GCM1, NR2F2, EGR2, MITF, BHLHE22, HNF4G, ESRRB, MEOX2, MAFB, POU2F2, NKX2-5, TCF7, SIX1, ETV4, ETV2, ZBTB12, HOXB6, ETV1, POU5F1, MEF2D, TCF21, HDAC2, HOXA10, RFX5, CEBPG, FOXF1, PATZ1, E4F1, CEBPB, NR2E3, DBX1, GZF1, RAD21, HEY1, TFEB, TBX4, RORC, HMX1, HOXA5, CUX1, CREB3L2, ZSCAN26, SPI1, NFE2L1, RARG, TEF, FOXD2, ZIC4, PHOX2B, PAX3, NFKB1, SP8, STAT1, GSC, XBP1, ID1, TFEC, NKX3-2, ONECUT2, BARHL1, DMRT3, HES2, SOX18, MIXL1, ESR1, ELF5, SOX2, CREB3L4, HNF1B, ETS2, DUXA, LHX9, FOSL2, RREB1, ESR2, ZNF143, THRB, ZFP42, GBX1, BATF, WT1, GLI1, NR2F1, EBF1, OTX1, IRX1, ZNF410, HMGN3, SOX17, TGIF1, TBX2, LHX4, TCFL5, HOXC10, SOX15, ARX, SMAD4, HOXD13, AHR, SRY, TBX18, NEUROG1, KLF6, IRX3, NKX1-2, LMX1A, ATF4, HAND1, E2F2, NHLH1, TBP, STAT6, SIRT6, MAFA, E2F7, EOMES, TBX1, TBX20, CREM, ID4, HES7, HOXD3, TEAD2, HOXB8, MSX1, GATA2, GLIS2, HDX, TRIM28, RXRB, MSX2, KLF1, MTF1, ATF2, CDC5L, ZBED1, NR4A3, KLF9, NEUROD2, EVX1, EGR1, HOXB4, NFIB, CDX1, THRA, ARID3A, TFAP2C, HOXB13, LEF1, SIX2, SMAD3, KLF4, SP3, SOX3, POU3F4, ZBTB33, RFX7, BHLHE23, ISL1, FOXD3, ZNF8, NKX2-2, DBP, TCF15, PAX4, REST, TFAP4, IRF4, BCL6B, MYF5, GATA3, E2F1, GABPA, NFYB, ARID5A, GSX1, NR4A2, NOBOX, TCF3, TLR4, NR1D2, HBP1, TFCP2L1, SIX4, IRX6, PLAGL1, HOXC9, MEOX1, MXD4, PTF1A, NR5A1, MAFF, PROX1, ZNF423, NFATC1, NKX2-1, CLOCK, CREB3, NRF1, IRX4, NFKB2, GCM2, OTX2, HOXB7, HSF1, ZNF35, IRF6, IRF2, LIN54, ZBTB16, NRL, NKX2-4, SP1, POU2F1, FOXM1, OSR2, MSC, ZBTB3, NR5A2, HOXC8, OLIG3, ZNF415, PRDM9, VENTX, POU2F3, POU4F3, SOX6, HOXD8, EWSR1, IRF3, MXD1, E2F8, NFIC, ARID5B, KLF16, FOXK2, FOXC1, IKZF1, GBX2, IKZF3, NKX2-3, DLX6, ETV3, BDP1, KLF10, LHX6, MEIS1, BPTF, FEV, AFP, OSR1, HES1, NFYA, NEUROD1, CREB1, GATA4, ARNT2, RFX4, GATA5, DLX5, FOXP2, AIRE, SP4, MNX1, OLIG1, NFE2L2, SOX7, IRF7, NR1I2, CEBPE, SPDEF, ID2, IRF9, SOX5, UNCX, EGR4, MYBL2, TLX1, TBX5, HOXC13, ELK1, PBX4, MEIS2, HOXC12, HOXA7, KLF14, NR2E1, JUNB, MEIS3, NOTO, EMX2, CCDC6, NKX6-1, FOXG1, ESX1, SOX12, PBX3, ARNT, NR3C1, EN2, TBX15, POU6F2, ZBTB6, BCL6, ATF6B, RBPJ, ATF1, GLI2, PLAG1, TBR1, PHOX2A, LHX8, E2F4, ZNF354C, HSF2, KLF8, TAL1, LHX3, SPIB, NR1D1, FOXJ2, SHOX2, GFI1, ONECUT3, PAX2, MEF2C, SOX21, PROP1, JUN, EN1, FOS, ZKSCAN4, SREBF1, ELF1, HOMEZ, RFX1, ZNF740, IKZF2, ISL2, SIX3, TFCP2, DMRTC2, NKX3-1, TP73, RELA, FOXO3, HMX2, HOXD1, GATA1, HSFY1, SNAI3, HOXA4, JDP2, POU1F1, TAL2, FOXD1, HLF, OLIG2, BSX, MYCN, DLX2, SOX14, IRX5, TWIST2, HOXC4, PRRX1, PRDM1, GRHL1, KLF7, SP2, LBX2, IRX2, TFAP2A, FOXJ3, DMBX1, RXRA, NFATC2, ZFP3, E2F5, ATF7, MAZ, ESRRA, ASCL1, FOXO1, TFAP2E, HOXD4, TCF7L2, NR2C2, ESRRG, STAT2, EPAS1, ARHGEF12, BMAL1, ZNF652, HOXC6, HMX3, SHOX, HESX1, ATF5, SOX11, HOXA1, TGIF2, HMGA1, MECOM, E2F6, CHD2, TBX21, MEF2B, TBX3, ZBTB49, ZNF691, ELK3, DMRT1, SETDB1, RFX3, TFE3, CUX2, BACH1, ZBTB18, FOXC2, TCF4, SNAI2, ZIC3, NFE2, VSX2, ERG, CTCFL, DLX1, PAX1, OTP, PRDM4, HOXC5, PAX5, GLIS1, BRCA1, DLX4, HOXD11, RAX, PKNOX1, HIF1A, FOXB1, GSC2, DMRTA1, FOXH1, LMO2, HOXB5, PDX1, IRF1, ZSCAN22, GATA6, MYOD1, GMEB2, MYF6, INSM1, PAX8, TLX2, RUNX1, MAFK, HOXA9, LHX2, NR1H3, SMC3, DLX3, ALX4, RXRG, HOXA2, FOXA1, HOXB9, ZNF711, HES5, HOXA6, BCL2, ATF3, CPEB1, NR6A1, TBX19, SCRT2, OVOL2, FOXS1, CREB5, KLF12, FIGLA, SOX9, LYL1, LBX1, CRX, HOXA11, E2F3, RORA, SP7, YY1, NR1H2, FOSL1, BARX2, FOXQ1, POU6F1, ELF4, HEY2, CEBPD, MAX, ALX3, FOXP3, FOXA2, MAF, HMBOX1, IRF5, PAX7, FOXL1, EGR3, HOXB2, ALX1, NKX6-2, PRDM14, NKX2-6, KLF3, FOXO6, ETS1, REL, HOXD10, GSX2, RORB, ISX, POU3F3, HOXA13, NFAT5, ATF6, ZBTB14, DMC1, SOX8, IRF8, POU4F1, ERF, CENPB, PITX1, NFIL3, HEYL, ATOH1, POU4F2, NFATC3, TEAD4, PPARG, ZBTB7A, VAX1, CBX5, NPAS2, JUND, SPIC, SIX5, GMEB1, GLI3
Column: 13059_2024_3449_MOESM2_ESM.xlsx-Table_S11-Unnamed_0; 13059_2024_3449_MOESM2_ESM.xlsx-Table_S14-Unnamed_0

Paper: PMC11657395
